Paper: PMC12580880 (part 8 of 20)
Source: Rummagene, which extracts columns of genes from supplementary tables. Genes are given as human symbols even where the study used another organism, and not in the table's order.

Column: CAS-116-3066-s010.xlsx-Lung_up-Lung_M_22
Genes (1342): AAAS AAK1 ABCA1 ABCB8 ABCC10 ABCC8 ABCD1 ABHD2 ACAD10 ACADS ACOX2 ACOX3 ACSF3 ACTL10 ACTR1B ACVRL1 ADAM10 ADAM21 ADAP1 ADCK5 ADD1 ADGRF5 ADGRL2 ADGRL4 ADIPOR2 ADM5 ADRB1 AEBP2 AFAP1L1 AFF4 AFMID AFTPH AGAP3 AGAP5 AGBL3 AGO2 AHCYL1 AIP AJAP1 AK3 AKR1E2 ALG12 ALKBH7 AMDHD2 AMN1 AMOTL1 ANKH ANKRD11 ANKRD13A ANKRD20A1 ANKRD28 ANKRD40 ANO9 ANXA2R AOC2 AP1AR AP1G2 AP3B2 AP5S1 APBB3 APLP2 APOL3 APOLD1 APP AQP1 AQP11 AREG ARFGEF1 ARHGAP10 ARHGAP17 ARHGAP18 ARHGAP31 ARHGAP42 ARHGAP5 ARHGEF10 ARHGEF11 ARHGEF12 ARHGEF19 ARHGEF3 ARHGEF7 ARID2 ARID5B ARIH1 ARIH2 ARK2C ARK2N ARL13B ARL16 ARL5A ARNT ARPP19 ARRDC2 ART1 ART4 ART5 ASAP1 ASB16 ASB7 ASCL2 ASPH ASRGL1 ASTL ASXL1 ASXL3 ATF1 ATF2 ATF4 ATF7IP2 ATL2 ATP11B ATP2A2 ATP2B4 ATP2C1 ATP5MF-PTCD1 ATP6AP2 ATP6V0A1 ATP6V1B1 ATP8B1 ATPAF2 ATRX ATXN2L ATXN7 AVPI1 B3GALNT1 B3GAT2 B3GNT2 BABAM1 BACH1 BAHD1 BCAR3 BCL2L11 BCOR BEND7 BEX5 BLNK BLOC1S4 BLOC1S6 BLTP3A BMP6 BMPR2 BMX BOLA1 BORA BORCS6 BORCS8 BRAF BRCA1 BRD3OS BRI3 BRI3BP BRPF3 BRWD3 BSN BTBD19 BTBD3 BTG1 C10orf143 C11orf58 C12orf60 C15orf62 C16orf95 C19orf47 C1orf35 C21orf91 C2CD4C C3orf18 C5orf63 C6orf136 C6orf163 C8G C9orf78 CALCRL CALHM5 CAMK2D CAMKK1 CAMSAP2 CAMTA2 CARD10 CASK CASP3 CAST CATSPERH CBLB CBLN3 CBR1 CBX8 CBY1 CBY3 CCDC149 CCDC154 CCDC50 CCDC85A CCDC93 CCNB3 CCNI CCNK CCNT1 CCNY CCS CCSER2 CD109 CD164 CD2AP CD36 CD46 CD47 CD93 CDAN1 CDC14A CDC37L1 CDC42BPA CDC42BPB CDC42EP3 CDC42SE2 CDC50A CDC73 CDK11A CDK11B CDK17 CDK8 CDPF1 CDR2 CELF1 CEMP1 CEP15 CEP250 CEP95 CERK CFLAR CHD1 CHD2 CHKB CHMP1B CHMP2B CHMP3 CHRNB1 CHST1 CHTF8 CIAO2A CIDEB CIZ1 CLCN6 CLDN5 CLDND1 CLIP1 CLK3 CLN3 CLN8 CLOCK CLP1 CMAS CMKLR1 CMPK1 CNBP CNOT2 CNOT4 CNOT6L CNOT8 CNPY3 CNST CNTF COG4 COMMD3 COMMD3-BMI1 COMMD4 COPS7B COQ9 CPEB4 CPNE8 CPO CPSF1 CPT1A CPTP CREB3L2 CRHBP CRIP3 CRK CRKL CROT CRPPA CRTC2 CRTC3 CRY1 CSDE1 CSMD2 CSNK1G1 CSNK1G3 CSNK2A2 CSRNP3 CTBP2 CTIF CTNNA1 CTTNBP2NL CUL9 CWC25 CXXC1 CYB561D1 CYB5R1 CYLD CYP46A1 CYP4F12 DAAM1 DAB2 DAND5 DBF4B DCAF15 DCAF4L1 DCP1A DCP2 DCTN4 DCUN1D4 DDI2 DDRGK1 DECR2 DEF8 DENND1B DENND2C DENND4A DENND5A DEPDC4 DEPDC5 DEPDC7 DEXI DFFB DGKH DGKZ DGLUCY DHPS DHX16 DICER1 DIDO1 DIP2B DLG1 DNAJC18 DNAJC21 DNAJC30 DNAJC4 DNAJC6 DNPEP DOCK4 DRAM2 DTYMK DUSP4 DUSP8 DVL1 DYNLT3 DYRK1A DYRK2 EBF4 EDA2R EDEM3 EDNRB EFNB1 EFNB2 EGLN2 EHD3 EHMT2 EIF4A2 EIF4G2 ELF1 ELF2 ELK4 ELL2 ELP6 EMSY ENHO ENO3 ENPP4 ENSA EOGT EOLA1 EPAS1 EPB41L4A EPHB4 EPHX4 EPS8 EREG ERG ERRFI1 ERVMER34-1 ESM1 ESYT2 ETFDH ETNK1 ETS1 ETV3 EVI5 EXOC3L4 EXOC5 F2RL3 F8A1 F8A3 FAAP24 FAF2 FAHD2A FAM110B FAM124B FAM156B FAM177A1 FAM199X FAM20B FAM53A FAM78B FAM89A FAM90A1 FAM91A1 FARP2 FASTK FASTKD5 FBXL5 FBXO11 FBXO22 FBXO31 FBXO34 FBXO42 FBXW11 FBXW7 FBXW8 FCHSD2 FCN3 FEM1B FEM1C FERMT2 FGD5 FGFR1 FHIP2A FITM2 FKBP8 FLI1 FLII FMNL2 FMR1 FNDC3A FNIP2 FNTB FOXD1 FOXJ3 FOXK2 FOXO1 FOXO3 FOXRED1 FRMD4A FSIP2 FTCD FXR2 FYN FZD2 G3BP2 GABBR2 GAL3ST2 GALNT18 GALT GAN GAPVD1 GARRE1 GATA2 GATB GBA2 GBGT1 GBP4 GCNA GCNT1 GCOM1 GEMIN6 GEN1 GGACT GHDC GIGYF2 GIMAP1 GIMAP1-GIMAP5 GIMAP4 GIMAP5 GIMAP6 GIMAP7 GIMAP8 GIPC2 GIT1 GJA4 GLE1 GLI4 GLMP GLP1R GLUD1 GLYCTK GMPR2 GNA11 GNA13 GNAL GNE GNG11 GNS GPAA1 GPATCH2L GPER1 GPR146 GPS1 GPX7 GRAMD2B GRK5 GRM8 GRPEL2 GSTK1 GTF2IRD1 GTF3C5 GTPBP3 GTPBP6 GXYLT1 HACE1 HARBI1 HDAC3 HDDC3 HDHD3 HDIP1 HEATR6 HECA HECW2 HEG1 HENMT1 HERC3 HEXIM2 HHEX HID1 HIGD2A HIPK1 HIPK2 HIPK3 HLA-E HMGCL HNRNPH1 HNRNPH3 HNRNPL HNRNPLL HOMER1 HPGD HR HS1BP3 HSD17B12 HSPA14 HYCC2 IDH1 IDO1 IDO2 IFNGR1 IGLON5 IKZF5 IL12A IL15 IL18R1 IL2RA IL33R ILDR2 IMP3 IMPG1 INKA1 INO80E INPP1 INTS11 IQGAP1 IRF2BP2 ISLR2 IST1 ITCH ITGA1 ITGA6 ITM2A ITPRID2 JAG1 JAGN1 JAK1 JMJD1C JOSD2 JRK KAT6A KCMF1 KCNIP2 KCNJ11 KCTD9 KDM4A KDM8 KDSR KEAP1 KHDRBS3 KHK KIAA0040 KIAA1191 KIAA2013 KIF1B KIF5B KL KLC2 KLF7 KLF9 KLHL35 KLHL5 KLK1 KLK4 KMT2E KPNA6 KRAS KTN1 LAMA5 LAMP2 LARP4 LASP1 LATS2 LAYN LDB2 LDLRAP1 LEFTY1 LGALS8 LGALSL LIME1 LMBR1 LMCD1 LMO2 LONRF1 LONRF3 LOXHD1 LPIN1 LPL LPP LRATD2 LRCH1 LRCH3 LRP6 LRRC20 LRRC42 LRRC8A LRRC8C LRRFIP1 LRRFIP2 LSM11 LSM14A LUZP1 LYG1 LYL1 LZTR1 MAB21L2 MACO1 MACROD1 MAD2L1BP MAFG MAFK MALT1 MAN1B1 MAN2A1 MANEAL MAP1LC3B MAP3K6 MAP4K5 MAPK3 MAPK8 MAPK9 MARCHF7 MARK3 MAST4 MBNL1 MBNL2 MCEE MCF2L MCM3AP MCM8 MDP1 MEAK7 MED13 MED16 MEF2A MEF2B MEF2D MELTF MEOX2 MEX3C MGAT4A MGMT MID1 MIER3 MINPP1 MMGT1 MMP19 MMRN2 MOB1B MPDZ MPG MPHOSPH6 MRPL43 MRPS14 MSS51 MTCL1 MTHFSD MTMR12 MTOR MUTYH MYO1E MYO6 MYZAP MZF1 N4BP3 NAA16 NAA30 NAP1L4 NAPB NAPEPLD NBEAL2 NBPF10 NBPF14 NBPF19 NBPF26 NBPF8 NBPF9 NCK1 NCKAP1 NCOR2 NDFIP2 NDUFS2 NDUFV1 NEDD4 NEDD9 NETO2 NEU4 NEURL1B NEURL4 NF1 NFE2L3 NFKBIL1 NFRKB NFS1 NHLRC2 NIN NIPSNAP1 NLK NMD3 NME3 NMNAT1 NMRAL1 NMT1 NOG NOSTRIN NOTCH2 NOX5 NPAT NPC1 NPEPPS NR5A2 NRG3 NRIP1 NRN1 NRROS NSD2 NSD3 NT5DC2 NUB1 NUDT1 NUDT16L1 NUDT17 NUFIP2 NUP50 NXPE3 OCM OGFOD2 OGFRL1 OGG1 OPRL1 OPTN OR5K2 OSBPL2 OSER1 OSGIN2 OTUB2 OTUD3 OTUD5 OTUD7A OXER1 OXNAD1 P2RY1 PABPC1 PAFAH1B1 PAFAH1B2 PAFAH1B3 PAG1 PAIP2 PAK1 PALD1 PALS1 PANK3 PARD6A PARP10 PARP3 PAWR PCBP2 PCDH12 PCNP PCNX1 PDCL3 PDE10A PDE1C PDE4D PDS5A PDXDC1 PECAM1 PEDS1 PER1 PGAP1 PGRMC1 PHF20 PHF8 PHLPP2 PIEZO1 PIK3C2A PIKFYVE PILRB PIP5K1A PIP5K1C PITPNC1 PIWIL2 PKP4 PLA1A PLA2G4B PLCL2 PLEKHA1 PLEKHF2 PLEKHG1 PLGLB2 PLS3 PLXNA1 PLXNA2 PMFBP1 PNKP PNMA8B PNRC2 POC1B POLG2 POLL POLR2J2 POLR2J3 POLR2M POPDC2 POU5F2 POU6F1 PPARGC1B PPFIBP1 PPP1CB PPP1R37 PPP1R3E PPP2CB PPP2R5E PPP3CA PPP3CC PPP3R1 PPP4R3A PPP6R3 PPTC7 PRADC1 PRDM1 PRKAR1A PRKCE PRKCH PRKCI PRMT7 PROCA1 PROSER1 PROZ PRPF38B PRR19 PSD PSMD6 PSME4 PTAR1 PTCHD4 PTDSS2 PTK2 PTPN12 PTPN18 PTPRK PTPRM PUM1 PURB PUS10 PWWP2B PXDC1 PYGO1 QNG1 QTMAN RAB11A RAB11FIP3 RAB12 RAB31 RAB38 RAB3GAP1 RAB3GAP2 RAB5A RAB6A RABEP2 RABGEF1 RALA RALGPS2 RANBP9 RAP1A RAP1GAP2 RAPGEF2 RAPGEF4 RAPGEF5 RAPGEF6 RASAL2 RASGEF1B RASSF8 RB1 RBBP6 RBM12 RBM15 RBM17 RBM27 RBM39 RBM45 RBM4B RBMS2 RBMXL1 RBPMS RC3H1 RC3H2 RCOR1 RDH14 RDX RECQL5 REEP3 RETREG2 RFC4 RFTN1 RHBDF1 RHOT1 RIC1 RIF1 RINL RIOK3 RIPK2 RLIM RMC1 RMND5B RNASEH2A RNF11 RNF114 RNF125 RNF152 RNF168 RNF214 RPGR RPL39L RPP25L RPRD1A RRAGD RRAS RRAS2 RRM2B RSAD1 RSBN1 RSPRY1 RSRC2 RTN1 RUFY3 RUSF1 RYBP SAC3D1 SAFB SAFB2 SAMD13 SAMM50 SAP25 SARAF SARM1 SARS2 SART3 SASH1 SAV1 SBDS SBF2 SCAF4 SCARB1 SCRIB SDE2 SDHAF4 SEC16B SEC24B SEMA6A SENP2 SERGEF SERPINB6 SERTAD2 SETD3 SETD5 SETX SF3A1 SFR1 SFT2D2 SGPL1 SH2D4B SH3BP5 SHC2 SHLD1 SHOC2 SHROOM4 SIAH1 SIGLEC7 SIK2 SIN3B SKI SLAIN2 SLC12A2 SLC14A1 SLC16A10 SLC17A5 SLC19A2 SLC25A20 SLC25A28 SLC25A35 SLC25A40 SLC26A2 SLC29A1 SLC35G2 SLC36A4 SLC37A3 SLC37A4 SLC38A10 SLC46A1 SLC4A7 SLC71A1 SLC7A6 SLC9B1 SLFN5 SLK SLTM SMAD1 SMAD2 SMAD5 SMAP1 SMARCAL1 SMARCC1 SMC4 SMCHD1 SMCR8 SMG5 SMIM7 SMUG1 SMURF1 SMURF2 SNRK SNRNP35 SNTB2 SNX18 SNX9 SOAT1 SOCS4 SOSTDC1 SOX13 SP1 SP100 SP6 SPAG9 SPATA13 SPATA31H1 SPATC1L SPDYE1 SPDYE2 SPDYE2B SPDYE6 SPESP1 SPHK2 SPIRE1 SPMIP3 SPRED2 SRGAP2 SRR SRRM5 SRSF4 SSC4D SSH2 ST6GALNAC3 STAM STARD13 STARD3NL STAU1 STIM2 STK11IP STK17B STRN STX12 STX3 STXBP6 SUGP1 SULT1A4 SULT1C4 SULT1E1 SUOX SUZ12 SWAP70 SWSAP1 SYCP2L SYCP3 SYNM TAB2 TADA3 TAF3 TAF4B TANC1 TAOK1 TARBP2 TARS2 TAX1BP1 TBC1D10A TBC1D13 TBC1D15 TBC1D9B TBK1 TBKBP1 TBX15 TCEAL2 TCF4 TCHP TEC TECPR2 TEK TERF2IP TEX2 TEX264 TGFB2 TGFBR1 TGFBR2 TGIF1 TGIF2 TGOLN2 THAP8 THOC2 TIAM1 TIE1 TIMELESS TKTL2 TLE5 TLK2 TM2D3 TM9SF2 TMBIM1 TMBIM6 TMC6 TMCC1 TMCO6 TMEM140 TMEM167B TMEM183A TMEM184B TMEM219 TMEM223 TMEM26 TMEM38B TMEM42 TMEM50A TMEM79 TMEM9B TMF1 TMOD3 TMSB15A TMTC1 TNFSF10 TNKS TNKS2 TNPO1 TOB2 TONSL TOP6BL TOR1AIP2 TP53INP2 TPST2 TRAPPC12 TRAPPC2L TRIB2 TRIL TRIM3 TRIM41 TRIM45 TRIM46 TRIM52 TRIO TRPM7 TSC22D1 TSG101 TSLIG3C TSPAN12 TSPYL2 TSSK6 TTC3 TTC31 TTLL1 TTLL4 TULP2 TULP4 TUT7 TXLNG TXNL4B TXNRD2 TXNRD3 TYW1B U2AF1 UAP1L1 UBA7 UBE2D2 UBE2G1 UBE2R2 UBE2V1 UBE3A UBL7 UBN1 UBR1 UBR4 UBR5 UBR7 UCKL1 UHMK1 ULK3 UNC13D UNC5B UNK UPK3BL1 UROD USP12 USP25 USP47 USP53 USP6NL USP9X UST VANGL1 VANGL2 VARS2 VAV3 VAX2 VCPIP1 VEGFB VEZF1 VEZT VHL VIPAS39 VPS54 VPS72 VSTM5 WAC WASHC1 WASL WBP2NL WDFY1 WDR13 WDR26 WDR83 WNT16 WNT2B WWP1 WWTR1 XIAP XKR8 XPA XPR1 XRN1 XYLT1 YAP1 YES1 YIPF3 YOD1 YTHDC1 YTHDF1 YTHDF2 YY1 YY1AP1 ZBED8 ZBTB12 ZBTB2 ZBTB33 ZBTB34 ZBTB38 ZBTB39 ZBTB40 ZBTB43 ZBTB48 ZC3H11A ZC3H12C ZCCHC2 ZCCHC8 ZDHHC12 ZDHHC4 ZEB1 ZFAND5 ZFHX4 ZFP64 ZFP91 ZFP92 ZFPL1 ZFYVE19 ZGLP1 ZKSCAN7 ZMAT3 ZMAT5 ZMYM5 ZNF12 ZNF133 ZNF141 ZNF142 ZNF160 ZNF205 ZNF215 ZNF22 ZNF24 ZNF254 ZNF274 ZNF317 ZNF319 ZNF331 ZNF341 ZNF385C ZNF430 ZNF444 ZNF451 ZNF512 ZNF540 ZNF541 ZNF575 ZNF586 ZNF608 ZNF609 ZNF618 ZNF639 ZNF646 ZNF654 ZNF675 ZNF688 ZNF71 ZNF74 ZNF768 ZNF789 ZNF791 ZNF792 ZNF8 ZRANB1 ZSCAN23 ZSWIM1 ZSWIM6 ZSWIM7 ZSWIM9

Column: CAS-116-3066-s010.xlsx-Lung_up-Lung_M_29
Genes (131): ACYP1 ADRA1B AFF3 ALDH1L1 AP5B1 ARL4A ATOH8 BCAT1 BMP7 BMP8B BTNL3 BTNL8 BTNL9 CASTOR1 CD163 CHN1 CHRM2 CLEC4E CNTNAP3 CNTNAP3B COL26A1 COL7A1 COMP CRLF1 DDIT4 DGKG DIO3 ECHDC3 EPM2A FAM107A FAM162B FKBP5 FLT3 GALNT17 GALNT8 GFOD1 GHRHR GLUL GPIHBP1 GPR158 GPR85 HAP1 HAPLN2 HERPUD1 HIF3A HIP1R HMGB2 HTR7 IGFBP2 INHBB INSC INSR IRAK3 IRS2 JADE1 KIAA1549 KLF15 LAMA2 LAMB1 LAMC1 LCN10 LCN6 LNX1 LRRC3B LRRTM4 LYPD6 MACROH2A1 MAFB MAN2A2 MAOA MERTK MTARC1 NCKIPSD NID1 NPR1 NUAK1 PDGFRA PDK4 PIK3R1 PKP2 PLEK2 PLPP1 PNMT PRAG1 PROSER2 PRR16 PRX PTEN PTK2B PTPRG PXYLP1 RASD1 RASGEF1A RASL10B RD3 RGS6 RNF115 RPS6KA2 SAMD10 SAP30 SEC22C SH3BGRL2 SIRT5 SLC1A3 SLC25A18 SLC38A11 SLCO1C1 SLITRK5 SMAP2 SORT1 STAMBPL1 SYN3 TAFA4 TBC1D14 TIMP4 TLE1 TLE6 TMC7 TMEM106C TMEM59L TNFSF8 TNS2 TSC22D3 TVP23A UBE2E3 UCN2 VSNL1 WNK3 ZBTB16 ZBTB8A ZBTB8B

Column: CAS-116-3066-s010.xlsx-Lung_up-Lung_M_294
Genes (36): AGO1 AKAP19 ARAP3 CASKIN2 CBFA2T3 CDC25B CDH5 CX3CL1 DCAF7 DOCK6 EGFL7 ENG ESAM FUT1 GADD45G ICAM2 IL21R IZUMO1 KANK3 MOB2 NOVA2 OSBPL5 PAK4 PCGF2 PDGFB PKN3 RASIP1 RIPOR1 ROBO4 SEMA3G SH2D3C SHANK3 STK39 TAL1 THBD TTL

Column: CAS-116-3066-s010.xlsx-Lung_up-Lung_M_295
Genes (243): ABHD17C ABRAXAS1 ACAD11 ACSL5 ACTR1A ADGRG1 AGAP9 ALG10B AMACR AMDHD1 ANAPC4 AP3M2 APLF ARHGAP23 ARL8A ARSJ ASIP ATG4A ATPAF1 BBS2 BCAR1 BCL2L1 BCL2L2 BCR BIVM BPHL C11orf68 C1GALT1C1L C2CD5 C3orf80 C4orf36 CALB1 CARF CCDC14 CCDC25 CCDC66 CCDC7 CD59 CDC42EP1 CDC42EP2 CDR2L CEACAM19 CEMIP2 CEP43 CEP44 CHST3 CLIP2 CLTB CNTLN CSNK1E CYB5D2 DAB2IP DCTN2 DIAPH1 DLGAP4 DNAJC1 DSN1 DUSP3 DUSP7 ECE1 EIF2B2 FADS3 FAM217B FAM222A FAM50A FAM50B FARP1 FBH1 FRMD8 FSBP FSTL3 FURIN FUT8 GALNT7 GATAD2A GDI1 GGCX GLIS2 GLT8D1 GOLGA8M GPR4 GRB10 HDAC7 HDGF HMGA1 HORMAD1 HSF1 HYKK IL12B IL32 ILRUN IQCJ-SCHIP1 ISG20 KAZN KCNN2 KCTD18 KDM5C KIF1C KLHL21 KLLN LIAS LRRC28 LRRC8D LTBR LYPD5 MAP2K6 MAP7D1 MICAL2 MMS22L MPHOSPH9 MRAS MRPL45 MRTFA MTA2 MTCH1 NACC2 NBPF11 NBPF12 NIBAN2 NIPAL2 NOS3 NPHP3 OARD1 PALM2AKAP2 PALMD PCBD2 PCDH1 PEA15 PHKG1 PIGN PITPNM2 PJVK PKIG PKP1 PLD1 PLEKHO1 PMEPA1 PODXL POLI PPIL3 PPP1R12C PPP1R3D PRCC PRICKLE3 PRKX PRMT2IP PSTK PVR PXN RAB11FIP5 RAB15 RAD54B RALGAPA2 RANGAP1 RBMX2 RELA RFLNB RMND1 RNF170 RNF24 RPA1 RPGRIP1 RTTN RUBCN RUFY2 RUSC2 S100PBP S1PR1 SACK1G SCMH1 SDCBP2 SEMA3F SENP7 SETDB2 SF3B2 SIPA1L2 SLC25A12 SLC2A11 SLC52A3 SLC66A3 SLX4IP SMS SNN SPATA7 SPNS2 SRPK1 STAT5B STC2 STK24 STK40 STKLD1 STRN4 STX6 TBC1D1 TBL1X TCTA TEAD4 TFE3 TFEB TK2 TLNRD1 TMCC2 TMEM11 TMSB4Y TNFAIP1 TNFRSF10A TNFRSF11A TRH TRIM25 TRIP10 TSPAN14 TTC8 TUSC3 UBE2Z ULBP1 ULBP2 USP42 VN1R1 VPS36 VPS45 WBP2 YWHAE ZBTB7A ZFAND3 ZMAT1 ZNF236 ZNF25 ZNF334 ZNF362 ZNF418 ZNF491 ZNF519 ZNF532 ZNF546 ZNF662 ZNF677 ZNF697 ZNF75D ZNF763 ZNF85 ZNF883 ZNFX1 ZNHIT3

Column: CAS-116-3066-s010.xlsx-Lung_up-Lung_M_456
Genes (57): ABHD17B ABI1 ARSA ATAD1 BCAP29 BPNT2 C8orf88 CABIN1 CADPS2 CARMIL3 CCDC159 CDK5RAP3 CFAP97 CLIC4 CPT1B FAM168B FLT1 HDAC10 HDGFL3 HIGD1A HYCC1 IL6ST INSIG2 ITGB1 JAM3 MCFD2 MOSMO MYL12A MYL12B MYL5 NAP1L1 OSBPL8 PCED1A PDZD8 PGRMC2 PHYKPL PPP1R2 PRNP PTPN11 RBSN RHEB RTN4 SALL2 SCN9A SEC63 SEMA4F SLC71A2 STOM SYPL1 SYT11 TBCD TCEA1 TFPI TM9SF3 TP53I13 TRIM44 YIPF6

Column: CAS-116-3066-s010.xlsx-Lung_up-Lung_M_465
Genes (17): ABTB2 ALPK3 AXL DNMBP GRHL1 HIVEP1 HIVEP2 LARP1 PRRC2C RELL1 SAMD4A SIK3 SLC41A1 SMAD3 TP53BP2 TRPC4 ZHX2

Column: CAS-116-3066-s010.xlsx-Lung_up-Lung_M_539
Genes (24): ACE ALKAL2 GLRX KBTBD11 KCNH6 L1TD1 MAP2K1 MAPK7 MMD MT1M MT1X MT2A PAQR8 PHC2 PRDX6 PSEN2 SLC66A2 SMIM3 TAPBPL TXNDC2 UBALD2 WIPI1 ZC3H3 ZNF488

Column: CAS-116-3066-s010.xlsx-Lung_up-Lung_M_593
Genes (15): ALDH9A1 ATG4B EHMT1 EP400 FBRSL1 GAK GGA3 LEMD2 LZTS2 MADD MAP3K10 NAXD SLC48A1 UPRT ZNF219

Column: CAS-116-3066-s010.xlsx-Lung_up-Lung_M_654
Genes (48): ABCA10 ABCA6 ADCY1 ALDH2 ANG ANTXR2 APOD ARID1B ART3 BAMBI CCDC51 CD302 CHPT1 CHRDL1 CMYA5 CSGALNACT1 CYBRD1 EFHD1 ERICH4 F10 FMO2 GNB5 GPRASP1 GSDMC HSD17B11 ISM1 KANTR KCNT2 KRT6A LARGE1 LEFTY2 LEPR LOX LRATD1 MXI1 OMD PCDH19 PDGFD PPARA PRELP RASL11A RNASE4 SERPING1 SSBP3 TCF21 TOR3A TRHDE USP4

Column: CAS-116-3066-s010.xlsx-Lung_up-Lung_M_698
Genes (93): ACTN2 AGMAT AKT3 ARHGAP6 ARID4B ATP10D BBX CALCOCO2 CD58 CDK14 CEP164 CEP72 CFL2 CHMP5 CPED1 CRIM1 CYP3A5 DENND5B DIAPH2 DMD DSE DSTN EDIL3 EFCAB14 ELP5 EPS15 ERBIN F2R GINM1 GNAI1 GPBP1L1 HACD1 HOOK3 IDS ITM2B JAK2 KLF3 LIN7A LMBRD1 LYST MAML2 MAN1A1 MAP4K3 MATR3 MIB1 NBEAL1 NCOA4 NRP2 NUMB OSBPL9 PDS5B PELI2 PJA2 PPM1A PRKD3 PRRG1 QKI RAB14 RAB5B RBMS3 RNF38 SAMD8 SCAMP1 SDC2 SEC62 SERINC1 SERINC3 SLC44A1 SLC9A6 SMAD4 SOS2 SPTLC1 SRGAP2B SRGAP2C SRPX2 STAG2 SYTL4 TACC1 TBC1D9 TGFBR3 THRB TMEM123 TMEM47 TMEM59 TMOD1 TMX4 TRAF6 TTC33 TUT4 UBL3 VAMP3 WDR44 ZBTB10

Column: CAS-116-3066-s010.xlsx-Lung_up-Lung_M_70
Genes (15): ADCY6 ARHGEF17 C1QTNF5 FAM241B FOXS1 GJC1 KCNQ4 LRRC4B MFRP MTSS2 NCK2 PALM PDGFRB PRPH2 ZCCHC24

Column: CAS-116-3066-s010.xlsx-Lung_up-Lung_M_701
Genes (56): ASB1 ASH1L ATXN1L BIRC6 BRD1 BRD2 C17orf58 COMMD7 CRYBG3 DPYD DYNC1LI2 DYRK4 EP300 EPB41 EXOC8 GAB2 GPR75 HERC1 HIPK4 HMBOX1 ITPR2 ITSN2 KDM5A KHNYN KLHL11 KLHL36 KMT2A KMT2C MECP2 MKLN1 NFAT5 NIPBL NR2C2 OTUD7B PARD3 RALGAPA1 SETD2 SMG1 SPEN STIM1 TBC1D20 TCF20 TMEM131 TMEM248 TMEM69 TNIK TRIM56 USP34 VPS13B VPS13D WNK1 ZMIZ1 ZNF275 ZNF699 ZNF770 ZNF805

Column: CAS-116-3066-s010.xlsx-Lung_up-Lung_M_705
Genes (86): ABHD16A AFF1 AGAP1 ANKRD33B ARPC4 ATF7IP BACH2 BCL9 C1orf21 CAPN7 CCDC186 CREBRF DEPP1 DOCK9 ERO1B FGD4 FNBP1L FST GCC2 GNAQ GSK3B GTF2A1L HBP1 HELZ IGF1R ITGA10 KDM4C KDM6A KIF5C KLHL29 LNPEP LONRF2 MAPK1 MED13L MITF MKNK2 MTURN MYO7A NAV2 NCOA3 PEX19 PHF10 PHIP PIK3CA PPCDC PPM1B PRKAG2 PRR5 PSMD9 PTGR3 RAB8A RABGAP1 RAD21 RALBP1 RAPH1 RB1CC1 REV3L RHOBTB3 RICTOR RNF19A RNF217 RORA RSF1 RUNX2 SCRN1 SESTD1 SLC2A9 SLC38A2 SNX13 SOBP STAB1 STON1 STON1-GTF2A1L TAOK3 TCP11L2 TLCD2 TLK1 TNRC6B TSHZ1 TXNIP UBR2 UVRAG YPEL2 ZC3H7A ZCCHC14 ZXDB

Column: CAS-116-3066-s010.xlsx-Lung_up-Lung_M_747
Genes (22): ARL13B CNBP DUSP8 FAM177A1 FERMT2 GTPBP3 HOMER1 IQGAP1 KHDRBS3 OTUB2 PLEKHF2 PLS3 PPP2CB PXDC1 RBM12 RBMXL1 RRAS2 RYBP SBDS SDE2 SLC37A4 TGFB2

Column: CAS-116-3066-s010.xlsx-Lung_up-Lung_M_756
Genes (45): AFF4 AGAP5 ARID5B ARIH1 C6orf136 CCNT1 CCNY CDC37L1 CHD1 COPS7B DUSP4 ELF1 ELL2 ERRFI1 ESYT2 ETV3 FARP2 FGFR1 HIPK1 HIPK3 INKA1 JMJD1C KCTD9 KIF1B LATS2 LONRF1 MAP1LC3B MBNL1 MEF2D OSGIN2 PDE4D PHF20 PURB RABGEF1 RCOR1 RNF152 SIAH1 SIK2 SKI SLC19A2 SNRNP35 TCHP TGIF1 TP53INP2 UBR1

Column: CAS-116-3066-s010.xlsx-Lung_up-Lung_M_757
Genes (10): ARHGEF3 ATXN7 BCL2L11 BTG1 CDC42SE2 CNOT6L FBXO34 PRDM1 SARAF STK17B

Column: CAS-116-3066-s010.xlsx-Lung_up-Lung_M_767
Genes (109): AAAS ABHD2 AGO2 AMDHD2 AP5S1 APBB3 APLP2 ARK2N ARL16 ARPP19 ASAP1 ASB16 ASCL2 B3GNT2 BRAF C16orf95 CBR1 CCS CD2AP CDC42EP3 CEMP1 CLIP1 CLOCK CNOT2 CPNE8 CTNNA1 DCAF15 DCP1A DENND4A DEPDC5 EIF4A2 ELP6 ENSA F8A1 F8A3 FAAP24 FAM156B FAM89A FBXW11 FBXW7 FMNL2 FNIP2 FNTB FOXJ3 GAPVD1 GATB GGACT GLI4 GPX7 HECA HIPK2 JAG1 JAK1 KAT6A KCMF1 KIAA0040 KLF7 LONRF3 MCEE MEAK7 MRPL43 NRIP1 OXER1 PANK3 PDS5A PMFBP1 PPP2R5E PRMT7 PUM1 RAB12 RABEP2 RBM39 RDH14 RINL RSRC2 RUFY3 SAMM50 SETD3 SLC37A3 SLK SMAP1 SMARCC1 SPATA31H1 SPIRE1 SRGAP2 STAM STAU1 TANC1 TBC1D15 TERF2IP THOC2 TLK2 TMBIM6 TMCC1 TNKS2 TRAPPC12 TRPM7 TSLIG3C UAP1L1 UBL7 VPS54 VSTM5 XIAP YIPF3 ZCCHC8 ZDHHC4 ZFP91 ZMAT5 ZNF639

Column: CAS-116-3066-s010.xlsx-Lung_up-Lung_M_780
Genes (60): ADGRL4 AMOTL1 APP ARHGEF10 ARHGEF12 BMP6 BMPR2 CAMKK1 CD93 CDC42BPA CDK17 CRK CRTC3 CTTNBP2NL DAAM1 DNAJC18 EOGT ERG ESM1 ETS1 FBXW8 FCHSD2 FLI1 ITGA1 KMT2E LMCD1 LRP6 LRRC8C LUZP1 MARCHF7 MEF2A NETO2 NLK PAWR PLEKHG1 PNRC2 PPARGC1B PPFIBP1 PTK2 RALA RAPGEF4 RAPGEF5 REEP3 RFTN1 RNF11 RUSF1 SLC26A2 SMURF2 SNRK SWAP70 SYNM TCF4 TGFBR1 TRIB2 TRIM41 USP12 WWTR1 YES1 YY1 ZEB1

Column: CAS-116-3066-s010.xlsx-Lung_up-Lung_M_791
Genes (14): APOLD1 ARHGAP10 FBXO42 FOXO1 FOXO3 GRAMD2B KLF9 NEDD9 PER1 PPP1CB RASGEF1B TBX15 TSC22D1 ZFAND5

Column: CAS-116-3066-s010.xlsx-Lung_up-Lung_M_953
Genes (127): ABRAXAS1 ACAD11 ACTR1A ANAPC4 APLF ARHGAP23 ARL8A ARSJ ATG4A ATPAF1 BCAR1 BCL2L2 BCR BIVM C1GALT1C1L C2CD5 C4orf36 CCDC14 CCDC66 CDC42EP1 CEP43 CLIP2 CLTB CNTLN DAB2IP DCTN2 DIAPH1 DLGAP4 DUSP7 ECE1 FADS3 FAM50B FARP1 FBH1 FRMD8 FSBP FSTL3 FURIN GATAD2A GLIS2 GLT8D1 GPR4 GRB10 HDAC7 HDGF HORMAD1 HSF1 HYKK IL12B ILRUN IQCJ-SCHIP1 KAZN KDM5C KIF1C LIAS LRRC28 LTBR MAP2K6 MAP7D1 MICAL2 MRPL45 MRTFA MTA2 MTCH1 NACC2 NIBAN2 OARD1 PALM2AKAP2 PCDH1 PIGN PITPNM2 PKP1 PLD1 PODXL POLI PPP1R12C PRCC PRICKLE3 PRKX PSTK PXN RAB11FIP5 RAD54B RALGAPA2 RBMX2 RFLNB RNF24 RUBCN RUSC2 S100PBP SCMH1 SDCBP2 SEMA3F SETDB2 SF3B2 SIPA1L2 SLC25A12 SPATA7 SPNS2 SRPK1 STAT5B STK24 STK40 STRN4 TBC1D1 TBL1X TEAD4 TLNRD1 TMCC2 TMEM11 TMSB4Y TNFAIP1 TNFRSF10A TRIM25 TSPAN14 TTC8 TUSC3 WBP2 ZBTB7A ZFAND3 ZNF334 ZNF491 ZNF519 ZNF546 ZNF763 ZNFX1 ZNHIT3

Column: CAS-116-3066-s010.xlsx-Lung_up-Lung_M_961
Genes (11): CSNK1E FUT8 KLHL21 LRRC8D MPHOSPH9 PHKG1 PKIG RELA SLX4IP TRIP10 VPS45

Column: CAS-116-3066-s010.xlsx-Lung_up-Lung_M_963
Genes (130): AAMP ABHD10 ACOT9 AFG1L AGL AKT1 ANKLE2 ANKRD26 AP4S1 APH1A ATN1 ATP1B3 B4GALT1 BAALC BEND3 BEX1 BIN3 BRD4 CARHSP1 CCDC77 CDC42EP4 CDC42SE1 CDK16 CEP162 CEP170B CHD4 CHMP4B CHSY1 CLDN2 CLK4 COPA CPAP CSNK1D CTTN DCLRE1A DGKD DIS3L DLST DOT1L ECSCR EFCAB7 EHD4 ELL ELOVL5 EPOP ERI2 FAM185A FBXO48 GDPGP1 GLTP GMEB2 GNL1 GPAT4 GPR108 GTPBP1 HSF5 ITPKC KCNIP4 KLHL25 L2HGDH LIPE LRRC41 MAP1S MAP2K3 MAPKAPK2 MAT2A METTL25 MFHAS1 MLLT11 MLLT6 MLXIP MSI1 MTMR4 NECTIN2 NR1I3 ORC4 OSGEPL1 OSM PAFAH2 PCDH17 PDCD1LG2 PEX2 PFKFB3 PLEKHM1 POLA2 POLD1 POLR3E PPARD PPP1R3B PRIMPOL PTPN1 RAD17 RAI1 RNF4 SBNO2 SEMA3A SESN2 SKIDA1 SLC12A7 SLC2A3 SLC7A5 SPIN3 SSH1 STC1 SUSD6 TCEANC2 TERF1 THYN1 TIA1 TLE3 TLR5 TMEM217 TNFRSF10B TNFRSF1A TRAF3IP2 TRIM68 UBA1 UBAP2L VPS50 WASHC3 XPNPEP3 ZBTB14 ZBTB7B ZNF182 ZNF385C ZNF391 ZNF624 ZNF681 ZNF69 ZSWIM4

Column: CAS-116-3066-s010.xlsx-Lung_down-Lung_M_1031
Genes (87): ACTR10 ACVR2A AMZ2 ANKRD9 BAZ2A C2orf76 CASP10 CCDC85C CIMAP1A CLNS1A COMMD8 COPS4 COX15 CTDSP2 CUX1 CWC15 DCAF5 DDA1 DENR DPH5 DSCC1 EDC3 ELP4 ESD FAHD1 FEZ2 FIGNL1 GINS3 GPR180 GTF2H5 GTPBP8 GYS1 HAUS4 HPF1 HSCB ITPKB KAT8 KDM5B L3MBTL3 METTL6 MIS18A MPI MRPL1 MRPL30 MRPS27 MS4A10 MTAP NAT2 NDUFB5 NFU1 NRK NUP37 OCIAD1 PALM2AKAP2 PFDN4 PHF12 PHF21A PRKAG1 PRKD2 RAD18 RAD51C RFESD RNF169 RPAP1 RTCA RXYLT1 SAAL1 SKA2 SLC10A7 SLC60A2 SNX33 SPDL1 ST6GALNAC6 TATDN1 TBCE TENT4A TFB1M THTPA TIMM21 TIPIN TMA16 TMEM144 TPRKB UBE2H UBE2I UFSP2 ZNF300

Column: CAS-116-3066-s010.xlsx-Lung_down-Lung_M_1093
Genes (10): CCL20 CXCL1 CXCL3 CXCL8 DEFB4A IL23A PDZK1IP1 PI3 SLC26A4 TNIP3

Column: CAS-116-3066-s010.xlsx-Lung_down-Lung_M_1327
Genes (15): ADM2 AHCY CTDNEP1 EFCAB5 EIF3C EIF3CL EIF4EBP1 GPT2 IMPDH2 NRBP1 PCK2 PHGDH PSAT1 SHMT2 VLDLR

Column: CAS-116-3066-s010.xlsx-Lung_down-Lung_M_134
Genes (45): ABHD3 ACTRT3 ALOXE3 ATG5 AZIN1 BRD7 CABYR CACYBP CHORDC1 CHRNA3 CHRNA5 CRYAB DEDD2 DNAJA4 DNAJB2 HIBCH HSP90AA1 HSPA1L HSPA4L HSPA6 HSPB1 HSPD1 HSPE1 HSPH1 IGSF22 LY6K MMACHC MRPL18 MRPS6 NKRF NUDT4 NUDT9 NXT2 P4HA2 PTGES3 RFPL2 SLBP SLC5A3 TENT5A TM2D2 TRIM26 TRIML2 UBB USPL1 ZFAND2A

Column: CAS-116-3066-s010.xlsx-Lung_down-Lung_M_1406
Genes (24): AURKA AURKB BRIP1 CCNA2 CDCA2 CDK1 CENPF CEP55 DEPDC1 FOXM1 HMMR KIF4A KNTC1 MAD2L1 NCAPG NUF2 PBK PRR11 RAD51AP1 STIL TACC3 TDP1 TOP2A TTK

Column: CAS-116-3066-s010.xlsx-Lung_down-Lung_M_156
Genes (149): ANLN APOBEC3B ARHGAP11A ARHGAP11B ARHGEF39 ASPM ATAD2 AUNIP AURKA AURKB BCL2L12 BIRC5 BLM BRIP1 BUB1 BUB1B CCN6 CCNA2 CCNB1 CCNB2 CCNE1 CCNE2 CCNF CDC20 CDC25C CDCA2 CDCA3 CDCA5 CDCA7 CDCA8 CDK1 CDKN3 CENPA CENPE CENPF CENPO CENPP CENPU CENPW CEP152 CEP55 CHEK2 CKAP2 CKAP2L CKS2 DEPDC1 DEPDC1B DIAPH3 DLGAP5 DNAJC9 E2F1 E2F2 ERCC6L ESCO2 ESPL1 EXO1 EZH2 FOXM1 GINS1 GMNN GPR19 GTSE1 H2AX HAUS8 HJURP HMMR HROB INCENP IQGAP3 KIF11 KIF14 KIF18A KIF18B KIF20A KIF23 KIF2C KIF4A KIFC1 KNL1 KNSTRN KNTC1 MAD2L1 MELK MKI67 MND1 MTFR2 MUC19 MYBL2 NASP NCAPG NCAPH NDC80 NEIL3 NEK2 NUF2 NUSAP1 ORC6 PBK PCLAF PHLDA2 PIF1 PIMREG PLK1 POLQ PRC1 PRR11 PSRC1 PTTG1 RACGAP1 RAD51 RAD51AP1 RAD54L RDM1 RECQL4 RRM2 RUMY2 RUMY3 RUMY4 SAPCD2 SERINC5 SGO1 SHCBP1 SKA1 SKA3 SPAG5 SPC24 STIL STMN1 TACC3 TBC1D31 TDP1 TICRR TK1 TLCD3B TMEM179 TOP2A TPX2 TRIM59 TROAP TTC13 TTK UBE2C UBE2S UBE2T WDR76 ZNF367 ZNF724 ZNF726 ZNF93

Column: CAS-116-3066-s010.xlsx-Lung_down-Lung_M_158
Genes (76): BRME1 C4orf46 C5orf34 CASC3 CCDC15 CCDC150 CCHCR1 CCL13 CDC25A CDC45 CDC6 CDCA4 CENPH CENPI CENPK CHEK1 CHTF18 CIP2A CLSPN COQ2 DHFR DTL EME1 ETV4 FAM111B FANCB FANCG FBXO43 GDAP1 GGH GINS2 H3C8 HELLS KIF15 KIF20B KRABD1 KREMEN2 LCTL LIG1 MCM10 MCM2 MCM4 MCM6 MCM7 MESP2 NCAPD3 NCAPG2 OIP5 PARPBP PCNA PFKFB1 PLK4 POLE2 PSMC3IP RFC3 RGPD5 RMI2 RRM1 SGO2 SMC1B SMC2 SPC25 TCF19 TEDC2 TRAIP TYMS UHRF1 UNG VRK1 WDHD1 XRCC2 ZNF492 ZRANB3 ZSCAN18 ZWILCH ZWINT

Column: CAS-116-3066-s010.xlsx-Lung_down-Lung_M_173
Genes (16): ACOT13 AKR1A1 COMMD1 CORO1B FAH GNPDA1 GSS KLF11 LYSET ME3 MPV17 PDHB SDHC SDSL SLC38A6 VDAC3

Column: CAS-116-3066-s010.xlsx-Lung_down-Lung_M_18
Genes (264): ACRV1 ANLN APOBEC3B ARHGAP11A ARHGAP11B ARHGEF39 ASF1B ASPM ATAD2 ATAD5 AUNIP AURKA AURKB BCL2L12 BIRC5 BLM BRCA2 BRIP1 BRME1 BUB1 BUB1B C4orf46 C5orf34 CABLES2 CASC3 CCDC15 CCDC150 CCDC18 CCDC34 CCHCR1 CCL13 CCN6 CCNA2 CCNB1 CCNB2 CCNE1 CCNE2 CCNF CDC20 CDC25A CDC25C CDC45 CDC6 CDCA2 CDCA3 CDCA4 CDCA5 CDCA7 CDCA8 CDK1 CDKN3 CDT1 CENPA CENPE CENPF CENPH CENPI CENPK CENPL CENPM CENPO CENPP CENPU CENPW CEP152 CEP55 CHAF1A CHAF1B CHEK1 CHEK2 CHTF18 CIP2A CKAP2 CKAP2L CKS2 CLSPN COQ2 DEPDC1 DEPDC1B DHFR DIAPH3 DLGAP5 DNAJC9 DTL E2F1 E2F2 E2F7 E2F8 EME1 ERCC6L ESCO2 ESPL1 ETV4 EXO1 EZH2 FAM111B FANCA FANCB FANCD2 FANCG FANCI FBXO43 FEN1 FOXM1 GDAP1 GGH GINS1 GINS2 GINS4 GMNN GPR19 GTSE1 H2AX H3C8 HAUS8 HELLS HJURP HMMR HROB IFT25 INCENP IQGAP3 ISCA2 KIF11 KIF14 KIF15 KIF18A KIF18B KIF20A KIF20B KIF22 KIF23 KIF2C KIF4A KIFC1 KNL1 KNSTRN KNTC1 KRABD1 KREMEN2 LCTL LIG1 MAD2L1 MASTL MCM10 MCM2 MCM4 MCM5 MCM6 MCM7 MELK MESP2 MGME1 MKI67 MND1 MTFR2 MUC19 MYBL2 NASP NCAPD3 NCAPG NCAPG2 NCAPH NDC80 NEIL3 NEK2 NUF2 NUSAP1 OIP5 ORC1 ORC6 PAQR4 PARPBP PASK PBK PCLAF PCNA PFKFB1 PHLDA2 PIF1 PIMREG PKMYT1 PLK1 PLK4 POC1A POLE2 POLQ PRC1 PRR11 PSMC3IP PSRC1 PTTG1 RACGAP1 RAD51 RAD51AP1 RAD54L RDM1 RECQL4 RFC3 RGPD5 RHNO1 RMI2 RPA3 RRM1 RRM2 RUMY1 RUMY2 RUMY3 RUMY4 SAPCD2 SERINC5 SGO1 SGO2 SHCBP1 SKA1 SKA3 SMC1B SMC2 SPAG5 SPC24 SPC25 STIL STMN1 SUV39H1 TACC3 TBC1D31 TCF19 TDP1 TEDC2 TESMIN TICRR TK1 TLCD3B TMEM179 TOP2A TPX2 TRAIP TRIM59 TRIP13 TROAP TTC13 TTK TYMS UBE2C UBE2S UBE2T UHRF1 UNG VRK1 WDHD1 WDR62 WDR76 XRCC2 ZGRF1 ZNF367 ZNF492 ZNF695 ZNF724 ZNF726 ZNF93 ZRANB3 ZSCAN18 ZWILCH ZWINT

Column: CAS-116-3066-s010.xlsx-Lung_down-Lung_M_188
Genes (106): ABCB8 ABCC10 ADAP1 ADCK5 ALG12 ANO9 AP1G2 ARHGEF11 ARHGEF19 ATP5MF-PTCD1 BORA BRCA1 BRI3BP BSN C15orf62 CATSPERH CBX8 CCDC154 CDAN1 CEP15 CHKB CHRNB1 CPO CYB561D1 DAND5 DEF8 DFFB DHX16 DTYMK ENO3 FASTK FBXO22 FITM2 GEMIN6 GPAA1 HARBI1 HEATR6 JOSD2 JRK KEAP1 LIME1 LRRFIP2 LYG1 LZTR1 MANEAL MCM3AP MCM8 MED16 MEF2B MTOR MUTYH NEURL4 NMNAT1 NT5DC2 NUDT1 PAFAH1B3 PARP10 PLGLB2 PLXNA1 PNKP POLG2 PPP1R37 PRADC1 PROZ PRR19 RFC4 RMND5B RNASEH2A RPL39L SAC3D1 SAP25 SCRIB SLC38A10 SLC46A1 SLTM SMUG1 SPHK2 SRRM5 STK11IP SUGP1 SULT1A4 TARBP2 TBC1D13 TBC1D9B TECPR2 TIMELESS TMC6 TMEM79 TONSL TULP2 UBR7 VARS2 XKR8 ZBTB40 ZFP92 ZFPL1 ZFYVE19 ZGLP1 ZNF133 ZNF142 ZNF160 ZNF319 ZNF341 ZNF646 ZNF74 ZSWIM1

Column: CAS-116-3066-s010.xlsx-Lung_down-Lung_M_30
Genes (686): AAMP AASDH ABCB10 ABHD10 ABHD17C ABHD18 ABRAXAS1 ABRAXAS2 ACAD11 ACOT8 ACOT9 ACSL5 ACTR1A ACTR6 ADGRG1 ADGRL1 AFG1L AGAP9 AGL AGO1 AGPS AKAP10 AKAP19 AKAP7 AKT1 ALG10B ALG14 ALG5 ALKBH3 AMACR AMDHD1 AMY2B ANAPC4 ANGEL2 ANKDD1A ANKLE2 ANKRD10 ANKRD26 ANXA11 AP1S2 AP3M2 AP4E1 AP4S1 APH1A APLF APPL1 ARAP3 ARHGAP23 ARL8A ARMC7 ARMCX5 ARSJ ASIP ATG4A ATG4C ATN1 ATOH7 ATP1B3 ATPAF1 ATPSCKMT AVL9 B4GALT1 BAALC BBS2 BCAR1 BCL2L1 BCL2L2 BCLAF3 BCR BEND3 BEX1 BIN3 BIVM BLOC1S5 BPHL BRD4 C10orf88 C11orf68 C17orf75 C19orf44 C1GALT1C1L C2CD5 C3orf80 C4orf36 C5orf22 C9orf85 CALB1 CARD8 CARF CARHSP1 CASKIN2 CBFA2T3 CBR4 CCDC121 CCDC122 CCDC14 CCDC25 CCDC66 CCDC69 CCDC7 CCDC77 CCDC90B CD59 CDC16 CDC25B CDC42EP1 CDC42EP2 CDC42EP4 CDC42SE1 CDH5 CDK16 CDKL3 CDR2L CEACAM19 CEMIP2 CENPQ CEP162 CEP170B CEP290 CEP43 CEP44 CETN3 CFAP20 CHD3 CHD4 CHMP4B CHST3 CHSY1 CLCC1 CLDN2 CLIP2 CLK4 CLTB CNBD2 CNDP1 CNP CNTLN COA5 COPA COQ6 CPAP CPOX CRIPT CSNK1D CSNK1E CTBS CTTN CUL5 CX3CL1 CYB5D2 CYP2R1 DAB2IP DBR1 DCAF7 DCLRE1A DCTN2 DDX17 DGKD DHX35 DIAPH1 DIS3L DLGAP4 DLST DMAC2L DMTF1 DNAJC1 DNAJC24 DOCK6 DONSON DOT1L DPH6 DPP8 DSN1 DUS4L DUSP3 DUSP7 ECE1 ECSCR EEF1AKMT1 EFCAB7 EGFL7 EHD4 EIF2AK1 EIF2B2 ELAC1 ELL ELOVL5 EML5 ENG ENTPD5 EPOP ERI2 ERLIN2 ERMARD ESAM EXOC1 EXOSC9 FADS3 FAM185A FAM217B FAM222A FAM234B FAM50A FAM50B FARP1 FASTKD1 FBH1 FBXO4 FBXO48 FDXACB1 FECH FKTN FRMD8 FSBP FSTL3 FURIN FUT1 FUT8 G2E3 GADD45G GALNT7 GATAD2A GDI1 GDPGP1 GFM2 GGCX GLIPR1L2 GLIS2 GLT8D1 GLTP GMEB2 GNL1 GNPAT GOLGA8M GORAB GPAT4 GPATCH1 GPR108 GPR4 GRB10 GTPBP1 HAVCR1 HCFC1 HDAC7 HDGF HESX1 HLCS HMGA1 HNRNPA1L2 HORMAD1 HSD17B3 HSF1 HSF5 HSPBAP1 HYKK ICAM2 IFT74 IL12B IL21R IL32 ILRUN IMPACT INTS8 IQCJ-SCHIP1 ISG20 ITPKC IZUMO1 KANK3 KAZN KCNE3 KCNIP4 KCNN2 KCTD18 KDM4D KDM5C KIF1C KLHL21 KLHL25 KLLN L2HGDH LCMT1 LDAH LEPROTL1 LIAS LIPE LNPK LRP10 LRRC28 LRRC39 LRRC41 LRRC8D LSM8 LTBR LYPD5 LZIC MAMSTR MAP1S MAP2K3 MAP2K6 MAP7D1 MAPKAPK2 MAPKAPK5 MARK2 MAT2A MBTPS2 MED23 MED7 MEIOC METTL15 METTL17 METTL23 METTL25 METTL4 MFHAS1 MFSD8 MICAL2 MINDY3 MLLT11 MLLT6 MLXIP MMP24OS MMS22L MOB2 MPHOSPH9 MRAS MRPL45 MRPS18B MRPS31 MRPS33 MRTFA MSI1 MSL3B MTA2 MTCH1 MTCP1 MTFMT MTIF3 MTMR4 MTX3 NACC2 NAE1 NANOS3 NBPF11 NBPF12 NECTIN2 NIBAN2 NIF3L1 NIPAL2 NOS3 NOVA2 NPHP3 NR1I3 NSL1 NSUN3 NUDT12 NUDT13 NUDT19 NUDT6 NUDT7 NUP133 NUP43 OARD1 OMA1 ORC4 ORMDL1 OSBPL5 OSGEPL1 OSM OVGP1 P2RY4 PAAF1 PAFAH2 PAK4 PALM2AKAP2 PALMD PARP2 PCBD2 PCDH1 PCDH17 PCGF2 PCGF6 PCSK7 PDCD1LG2 PDGFB PDSS2 PEA15 PECR PEX1 PEX2 PEX3 PEX39 PEX7 PFKFB3 PGGT1B PHKG1 PIBF1 PIGB PIGF PIGN PIGO PIGP PITPNM2 PJVK PKHD1L1 PKIG PKN3 PKP1 PLD1 PLD6 PLEKHM1 PLEKHO1 PMEPA1 PMS2 POC5 PODXL POLA2 POLD1 POLI POLR3E POLR3F POT1 PPARD PPCS PPIE PPIL3 PPIP5K2 PPP1R12C PPP1R3B PPP1R3D PPWD1 PRCC PRICKLE3 PRIMPOL PRKX PRMT2IP PRSS27 PSTK PTPN1 PVR PXN RAB11B RAB11FIP5 RAB15 RAB1B RAD17 RAD50 RAD54B RAI1 RALGAPA2 RALY RANGAP1 RAP1GDS1 RAPGEF1 RARS2 RASA3 RASIP1 RBM26 RBMX2 RCBTB2 RELA RELCH RFLNB RFXAP RIPOR1 RLN2 RMND1 RNASEL RNF141 RNF170 RNF24 RNF4 RNF6 RNLS RNPC3 ROBO4 RPA1 RPGRIP1 RTTN RUBCN RUFY2 RUSC2 S100PBP S1PR1 SACK1G SASS6 SBNO2 SCMH1 SDCBP2 SEC14L1 SEMA3A SEMA3F SEMA3G SENP7 SENP8 SESN2 SETDB2 SF3B2 SH2D3C SHANK3 SIPA1L2 SKIDA1 SKP2 SLC10A6 SLC12A7 SLC16A9 SLC25A12 SLC25A46 SLC2A11 SLC2A3 SLC30A9 SLC35G1 SLC52A3 SLC66A3 SLC7A5 SLF2 SLX4IP SMG9 SMIM20 SMIM8 SMS SNN SNX21 SNX6 SPATA7 SPDYE3 SPIN3 SPNS2 SRPK1 SSH1 STAT5B STC1 STC2 STK24 STK39 STK40 STKLD1 STRN4 STX6 SUSD6 TAL1 TATDN3 TBC1D1 TBC1D8 TBL1X TBP TCEANC2 TCTA TEAD4 TERF1 TESK1 TFE3 TFEB THAP6 THBD THEM4 THOC3 THYN1 TIA1 TK2 TLE3 TLNRD1 TLR5 TM7SF3 TMBIM4 TMCC2 TMCO4 TMEM106B TMEM11 TMEM128 TMEM161B TMEM168 TMEM209 TMEM217 TMEM273 TMEM60 TMSB4Y TNFAIP1 TNFRSF10A TNFRSF10B TNFRSF11A TNFRSF1A TPK1 TRAF3IP2 TRAPPC11 TRAPPC13 TRAPPC6B TRDMT1 TRH TRIM25 TRIM66 TRIM68 TRIP10 TSGA10IP TSNAX TSPAN14 TTC8 TTL TUBGCP3 TUBGCP5 TUSC3 TYW5 TZMP1 UBA1 UBAP2L UBE2Z UBLCP1 UFL1 ULBP1 ULBP2 UPF3A USP40 USP42 VN1R1 VPS35 VPS36 VPS45 VPS50 VPS52 VPS8 VRK2 VRK3 VWA8 WASHC3 WASHC5 WBP2 WDR11 XPNPEP3 YEATS4 YWHAE ZBED5 ZBTB14 ZBTB41 ZBTB7A ZBTB7B ZBTB7C ZCCHC4 ZFAND3 ZMAT1 ZMYM1 ZMYM6 ZNF114 ZNF138 ZNF16 ZNF182 ZNF233 ZNF236 ZNF25 ZNF280C ZNF287 ZNF3 ZNF302 ZNF324B ZNF334 ZNF33A ZNF362 ZNF385C ZNF391 ZNF418 ZNF438 ZNF44 ZNF441 ZNF491 ZNF519 ZNF532 ZNF546 ZNF566 ZNF596 ZNF624 ZNF662 ZNF677 ZNF681 ZNF684 ZNF69 ZNF697 ZNF7 ZNF75D ZNF763 ZNF783 ZNF839 ZNF85 ZNF883 ZNF99 ZNFX1 ZNHIT3 ZSWIM4 ZYG11B
